Gene lists read by software from the paper's tables and supplementary files (Rummagene). Names were converted to human gene symbols, whatever the organism studied; row order is not kept.

Genes (5): BTG1, CCL5, CD52, GIMAP7, IL7R
Column: sciadv.adv4937_sm.pdf-5-Resting_CAR-T

Genes (5): ASB2, BIRC3, CCL3, CCL4, GGT1
Column: sciadv.adv4937_sm.pdf-5-Cd3ζ_Tonic_signaling

Genes (5): CCL4, CSF2, IFNG, IL3, XCL1
Column: sciadv.adv4937_sm.pdf-5-CAR-T_cell_activation

Paper: PMC12227065
